Paper: PMC6551448
Source: Rummagene, which extracts columns of genes from supplementary tables. Genes are given as human symbols even where the study used another organism, and not in the table's order.

Column: cmar-11-4971.nxml--Gene_symbol
Caption: in R to further test the robustness of these 66 genes. As shown in **Table 2**  Survival-associated gene signature screening using forward selectionDLL3GBP3PRKD2OLFML3NEXNGNAI3GADD45ACD58CNN3SLC16A4ITGB3BPIFI44EMP3GPX7PDPNCDKN2CHDAC1CDC20ZNF765STILKIF2CZMYM1GNG12DEPDC1
Genes (24): ZMYM1 DEPDC1 STIL CDKN2C GADD45A CNN3 SLC16A4 HDAC1 GPX7 OLFML3 CDC20 ITGB3BP ZNF765 GNAI3 EMP3 CD58 KIF2C GBP3 PDPN IFI44 PRKD2 NEXN GNG12 DLL3
